Paper: PMC4436028
Gene lists read by software from the paper's tables and supplementary files (Rummagene). Names were converted to human gene symbols, whatever the organism studied; row order is not kept.

Column: pone.0126892.s001.xlsx-Weight-Unnamed_1; pone.0126892.s001.xlsx-Weight-Unnamed_6; pone.0126892.s001.xlsx-Weight-Unnamed_11; pone.0126892.s001.xlsx-Weight-Weight; pone.0126892.s001.xlsx-Weight-Unnamed_21; and 3 more
Caption: (XLSX)  Click here for additional data file
Genes (5): C2 C3 C4A C5 C6
